Paper: PMC11671590
Source: Rummagene, which extracts columns of genes from supplementary tables. Genes are given as human symbols even where the study used another organism, and not in the table's order.

Column: 42003_2024_7367_MOESM3_ESM.xlsx-FIGS6-A
Genes (8): CTCF, FUS, HNRNPA2B1, HNRNPU, LIN28B, MBNL1, PCBP2, SCAF8
